Paper: PMC12734040
Gene lists read by software from the paper's tables and supplementary files (Rummagene). Names were converted to human gene symbols, whatever the organism studied; row order is not kept.

Column: jintelligence-13-00162.nxml-Table_2-Study_ID
Genes (19): FAU HTR1E PSMD1 RPS13 RPS15 RPS16 RPS17 RPS18 RPS19 RPS20 RPS21 RPS23 RPS24 RPS25 RPS26 RPS27 RPS28 RPS29 RPS5
